Paper: PMC12122421
Source: Rummagene, which extracts columns of genes from supplementary tables. Genes are given as human symbols even where the study used another organism, and not in the table's order.

Column: pyaf012.nxml-Table_1-Unnamed_1
Genes (70): ACO2 ALDOA ARF1 ARPC4 ARPC5L ATP6V1F ATP6V1G2 ATP8A1 BASP1 BCAN CA4 CALM3 CAMKV CAP2 CAPZA2 CD47 CKMT1A CLU CNTN1 CPNE5 CPNE6 DHRS7 DPYSL3 EHD3 FTL FXYD6 GLUL GSTM2 HAPLN1 HPCAL1 HSD17B12 HSPA9 KCTD12 KCTD16 LSAMP MARCKS MYL12A NAP1L1 NAPA NAPG NCAM1 NCAN NDRG4 NTM OPCML PACS1 PACSIN1 POTEE PSAP RAB35 RHOB RPL12 RUFY3 SH3GLB2 SKP1 SLC1A3 SLC1A4 SLC6A17 SPTBN2 SYN2 SYNJ1 SYNPR TNC TUBA1C TUBB TUBB2A TUBB4A TUBB4B VAMP1 VCP

Column: pyaf012_suppl_supplementary_table_s3.xlsx-Differential_expression_EV_vs_b-Unnamed_0
Genes (1538): A2M AAK1 AARS1 AASDHPPT ABAT ABHD10 ABHD16A ABI1 ABI2 ABI3 ACAA1 ACAA2 ACAD8 ACAD9 ACADM ACADSB ACADVL ACAN ACAT1 ACAT2 ACBD7 ACLY ACO1 ACO2 ACOT13 ACOT2 ACOT7 ACOT9 ACP1 ACSL6 ACSS1 ACTA1 ACTB ACTG1 ACTN1 ACTN2 ACTN4 ACTR1A ACTR1B ACTR2 ACTR3 ACTR3B ACYP1 ACYP2 ADAM10 ADAM22 ADAM23 ADD1 ADD2 ADD3 ADH5 ADRM1 ADSS2 AFG3L2 AGAP3 AGK AGL AGT AHCY AHCYL1 AHCYL2 AHSA1 AIFM1 AK1 AK3 AK4 AKAP12 AKR1A1 AKR1B1 AKR1C3 AKR7A2 ALAD ALCAM ALDH1A1 ALDH1B1 ALDH1L1 ALDH2 ALDH3A2 ALDH4A1 ALDH5A1 ALDH6A1 ALDH7A1 ALDH9A1 ALDOA ALDOC AMPH ANK2 ANP32A ANXA1 ANXA11 ANXA2 ANXA3 ANXA4 ANXA5 ANXA6 ANXA7 AP1B1 AP1G1 AP1M1 AP1S1 AP2A1 AP2A2 AP2B1 AP2M1 AP2S1 AP3B2 AP3D1 AP3M2 AP3S1 APEH APEX1 APMAP APOA1 APOD APOE APOO APOOL APP APPL1 APRT AQP4 ARF1 ARF4 ARF5 ARFGAP1 ARHGAP1 ARHGDIA ARHGEF7 ARL3 ARL6IP5 ARL8A ARL8B ARMC1 ARPC1A ARPC2 ARPC3 ARPC4 ARPC4-TTLL3 ARPC5 ARPC5L ARRB1 ASAH1 ASPH ASRGL1 ATAD3A ATCAY ATG4D ATG7 ATIC ATL1 ATP1A1 ATP1A2 ATP1A3 ATP1B1 ATP1B2 ATP1B3 ATP2A2 ATP2B1 ATP2B2 ATP2B3 ATP2B4 ATP5F1A ATP5F1B ATP5F1C ATP5F1D ATP5IF1 ATP5ME ATP5MF-PTCD1 ATP5MG ATP5MK ATP5PB ATP5PD ATP5PF ATP5PO ATP6AP1 ATP6AP2 ATP6V0A1 ATP6V0C ATP6V0D1 ATP6V0D2 ATP6V1A ATP6V1B2 ATP6V1C1 ATP6V1D ATP6V1E1 ATP6V1F ATP6V1G2 ATP6V1H ATP8A1 AUH B4GAT1 BAIAP2 BASP1 BCAN BCAP31 BCAS1 BCL2L13 BDH1 BDH2 BIN1 BLMH BLVRA BLVRB BPNT1 BRI3BP BSG BSN BTBD17 C11orf68 C1QBP C2CD2L C3 C4A C6orf136 CA1 CA2 CA4 CAB39 CAB39L CACNA2D1 CACYBP CADM1 CADM2 CADM3 CADM4 CADPS CALB1 CALB2 CALM3 CALR CAMK2A CAMK2B CAMK2G CAMKV CAND1 CANX CAP1 CAP2 CAPG CAPN1 CAPN2 CAPN5 CAPNS1 CAPZA1 CAPZA2 CAPZB CARMIL2 CARS1 CAT CBR1 CBR3 CCDC6 CCNY CCT2 CCT3 CCT4 CCT5 CCT6A CCT7 CCT8 CD200 CD47 CD81 CD9 CD99L2 CDC37 CDC42 CDC50A CDH13 CDH2 CDK5 CDS2 CEND1 CFL1 CFL2 CHCHD3 CHL1 CHMP4B CHMP5 CHMP6 CHRM1 CISD1 CKAP5 CKB CKMT1A CLASP2 CLDN11 CLIC4 CLSTN1 CLTA CLTB CLTC CLU CMAS CMBL CMPK1 CNDP2 CNN3 CNP CNRIP1 CNTN1 CNTNAP1 CNTNAP2 COA6 COL4A2 COL6A1 COL6A2 COL6A3 COMT COPS2 COPS3 COPS4 COPS5 COPS6 COPS7A COPS8 COPZ1 COQ9 CORO1A CORO1B CORO1C CORO2B COTL1 COX4I1 COX5A COX5B COX6B1 COX6C COX7A2 COX7A2L COXFA4 CPE CPLX2 CPNE1 CPNE3 CPNE4 CPNE5 CPNE6 CPNE7 CRAT CRIP2 CRK CRKL CRMP1 CRYAB CRYL1 CRYM CRYZ CS CSE1L CSNK2A1 CSRP1 CST3 CSTB CTBP1 CTNNA2 CTNNB1 CTSD CTTN CUL2 CUL3 CUL4B CUL5 CUTA CXADR CYB5B CYB5R1 CYB5R3 CYC1 CYCS CYFIP2 CYRIA CYRIB CZIB DARS1 DBI DBN1 DBNL DBT DCLK1 DCLK2 DCTN1 DCTN2 DCTN3 DCTN4 DCUN1D1 DCXR DDAH1 DDAH2 DDB1 DDOST DDT DDX1 DDX17 DDX39B DDX6 DECR1 DENR DGLUCY DHRS7 DIABLO DIRAS2 DLAT DLD DLG1 DLG2 DLG3 DLG4 DLST DMTN DMXL2 DNAJA2 DNAJB2 DNAJC11 DNAJC5 DNAJC6 DNM1 DNM1L DNM2 DNM3 DPP10 DPP3 DPP6 DPPA5 DPYSL2 DPYSL3 DPYSL4 DPYSL5 DSTN DTD1 DUSP3 DUT DYNC1H1 DYNC1I1 DYNC1LI2 DYNLL2 DYNLRB1 ECH1 ECHDC1 ECHS1 ECI1 EEA1 EEF1A1 EEF1A2 EEF1B2 EEF1D EEF1G EEF2 EFHD2 EHD3 EIF2S1 EIF2S2 EIF2S3 EIF3A EIF3I EIF3J EIF4A2 EIF4B EIF4G2 EIF4H EIF5 EIF5A ELOB ENDOD1 ENO1 ENO2 ENOPH1 ENPP6 EPB41L1 EPB41L2 EPB41L3 EPDR1 EPHA4 EPHX1 EPN1 EPRS1 EPS15L1 ERLIN2 ERO1A ERP29 ERP44 ESD ESYT1 ETFA ETFB ETFDH ETHE1 EXOG EZR F3 FAAH FABP3 FABP5 FABP7 FAH FAHD1 FAHD2A FAM162A FAM241B FARSA FARSB FASN FBXO2 FDPS FDXR FECH FERMT2 FGF1 FGF12 FGG FH FHL1 FIS1 FKBP1A FKBP2 FKBP3 FKBP4 FLOT1 FLOT2 FMNL2 FN3K FN3KRP FSCN1 FTH1 FTL FTO FXYD1 FXYD6 FXYD7 FYN G6PD GABARAPL2 GABBR2 GAD2 GANAB GAP43 GAPDH GARS1 GAS7 GATD3 GDA GDAP1 GDAP1L1 GDI1 GDI2 GET3 GFAP GGCT GGT5 GGT7 GJA1 GLIPR2 GLO1 GLOD4 GLP2R GLRX GLS GLTP GLUD1 GLUL GMFB GMPPB GNA11 GNA13 GNAI1 GNAI2 GNAO1 GNAQ GNAS GNAZ GNB1 GNB2 GNB5 GNG12 GNG2 GNG3 GNG4 GNG5 GNG7 GNL1 GNPDA1 GNPDA2 GOT1 GOT2 GPD1 GPD1L GPD2 GPHN GPI GPM6A GPM6B GPRIN1 GPS1 GPX1 GPX4 GRB2 GRHPR GRIA2 GRM3 GSDME GSK3A GSK3B GSR GSS GSTK1 GSTM1 GSTM2 GSTM3 GSTM5 GSTO1 GSTP1 GSTT2B GUCY1B1 GYG1 H1-0 H2AC7 H2BC15 H4C1 HACD3 HADH HADHA HADHB HAGH HAPLN1 HAPLN2 HAPLN4 HARS1 HBB HBD HDGFL3 HDHD2 HEBP1 HEBP2 HEPACAM HGS HIBADH HIBCH HINT1 HINT2 HINT3 HK1 HLA-B HLA-C HMGB1 HMOX2 HNRNPA1 HNRNPA2B1 HNRNPA3 HNRNPD HNRNPK HNRNPR HOMER1 HP HPCA HPCAL1 HPCAL4 HPRT1 HRAS HSD17B10 HSD17B12 HSD17B4 HSDL1 HSDL2 HSP90AA1 HSP90AB1 HSP90B1 HSPA12A HSPA12B HSPA1B HSPA2 HSPA4 HSPA4L HSPA5 HSPA6 HSPA8 HSPA9 HSPB1 HSPD1 HSPE1 HSPG2 HSPH1 HTRA2 HYOU1 IAH1 ICAM5 IDH1 IDH2 IDH3A IDH3B IDH3G IDI1 IGSF21 IGSF8 ILF2 IMMT IMPA1 INA INPP1 INPP4A INPP5A IPO5 IPO7 IRGQ ISOC1 ISOC2 ITGB1 IVD JAM2 KATNAL2 KBTBD11 KCNA2 KCNAB2 KCND2 KCTD12 KCTD16 KHDRBS1 KHSRP KIAA0513 KIF2A KIF5C KLC1 KPNA3 KPNB1 KRAS KTN1 KYAT3 L1CAM LAMA2 LAMA5 LAMB2 LAMC1 LAMP1 LAMP2 LANCL1 LANCL2 LAP3 LASP1 LDHA LDHB LETM1 LGALS1 LGALS3 LGALS3BP LGALSL LGI1 LHPP LIN7C LINGO1 LONP1 LRPPRC LRRC47 LRRC59 LSAMP LTA4H LZTFL1 MAG MAL2 MAOA MAOB MAP1A MAP1B MAP1LC3A MAP1LC3B MAP2 MAP2K1 MAP2K4 MAP4 MAP6 MAPK1 MAPK3 MAPRE1 MAPRE2 MAPRE3 MAPT MARCKS MARCKSL1 MAT2A MAT2B MBLAC2 MBOAT7 MBP MCAM MDH1 MDH2 ME1 ME2 ME3 MECR MED17 MGLL MGST3 MICOS13 MIF MLEC MOG MPC2 MPI MPST MPV17 MRAS MSN MT-ATP6 MT-CO2 MT-ND2 MT-ND5 MTCH2 MTCL3 MTHFD1 MTPN MTX1 MTX2 MVP MYADM MYDGF MYH10 MYH14 MYH9 MYL12A MYL6 MYO18A MYO1C MYO5A MYO6 NACA NADK2 NAGK NANS NAP1L1 NAP1L4 NAPA NAPB NAPG NARS1 NAXD NAXE NCAM1 NCAM2 NCAN NCDN NCEH1 NCKAP1 NCOA7 NCS1 NDEL1 NDRG1 NDRG2 NDRG3 NDRG4 NDUFA10 NDUFA11 NDUFA12 NDUFA13 NDUFA2 NDUFA5 NDUFA6 NDUFA7 NDUFA8 NDUFA9 NDUFAF4 NDUFB1 NDUFB10 NDUFB11 NDUFB3 NDUFB4 NDUFB5 NDUFB6 NDUFB8 NDUFB9 NDUFC2 NDUFS1 NDUFS2 NDUFS3 NDUFS4 NDUFS5 NDUFS6 NDUFS7 NDUFS8 NDUFV1 NDUFV2 NDUFV3 NECAB1 NECAB2 NECAP1 NECTIN1 NEDD8 NEFL NEFM NEGR1 NFASC NFS1 NHERF1 NHERF2 NID1 NID2 NIF3L1 NIPSNAP1 NIPSNAP2 NIPSNAP3A NIPSNAP3B NIT1 NIT2 NME1 NME1-NME2 NMT1 NNT NOL3 NPEPPS NPTN NPTX1 NPTXR NQO2 NRAS NRCAM NRXN1 NSF NSFL1C NT5DC3 NT5E NTM NUCB1 NUCKS1 NUCLEOLIN NUDC NUDT14 NUDT3 NUTF2 OAT OCIAD1 OGA OGDH OGDHL OLA1 OMG OPA1 OPCML OSBPL1A OTUB1 OXCT1 OXR1 P2RY12 P4HB PA2G4 PABPC1 PACS1 PACSIN1 PACSIN2 PADI2 PAFAH1B1 PAFAH1B2 PAFAH1B3 PAICS PAK1 PAK2 PAK3 PALM PAM16 PARK7 PBXIP1 PCBP1 PCBP2 PCCA PCCB PCDH1 PCMT1 PCSK1N PCYOX1 PCYT2 PDAP1 PDCD6 PDCD6IP PDE1A PDE2A PDHA1 PDHB PDHX PDIA3 PDIA4 PDIA6 PDK2 PDK3 PDXK PDXP PEA15 PEBP1 PEF1 PEPD PFDN1 PFDN2 PFDN4 PFDN5 PFKL PFKM PFKP PFN1 PFN2 PGAM1 PGD PGK1 PGLS PGM1 PGM2 PGM2L1 PGM3 PGP PGRMC1 PGRMC2 PHB1 PHB2 PHF24 PHGDH PHPT1 PHYHIP PHYHIPL PICALM PIN1 PIP4K2A PIP4K2B PITHD1 PITPNA PITPNB PITRM1 PKM PLCB1 PLCD1 PLCXD3 PLD3 PLEC PLLP PLP1 PLPP3 PLS3 PLXNA1 PLXNA4 PMP2 PMPCA PMPCB PNPO POTEE PPA1 PPA2 PPIA PPIB PPM1A PPM1B PPM1F PPM1H PPME1 PPP1CA PPP1CB PPP1CC PPP1R7 PPP2CB PPP2R1A PPP2R2A PPP2R5D PPP2R5E PPP3CA PPP3CB PPP3R1 PPP5C PPT1 PRAF2 PRDX1 PRDX2 PRDX3 PRDX5 PRDX6 PREP PREPL PRKACA PRKACB PRKACG PRKAR2A PRKAR2B PRKCA PRKCG PRKCSH PRNP PRPS1 PRPSAP1 PRPSAP2 PRRT1 PRRT2 PRRT3 PRXL2A PSAP PSAT1 PSD3 PSIP1 PSMA1 PSMA2 PSMA3 PSMA4 PSMA5 PSMA6 PSMA7 PSMB1 PSMB2 PSMB3 PSMB4 PSMB5 PSMB6 PSMC1 PSMC2 PSMC3 PSMC5 PSMC6 PSMD1 PSMD12 PSMD2 PSMD3 PSMD6 PSME1 PSMF1 PSPC1 PTGDS PTGES2 PTGR1 PTGR2 PTMA PTPA PTPN11 PTPRA PTPRD PTPRS PTPRZ1 PURA PYGB PYGM QDPR RAB10 RAB11B RAB12 RAB14 RAB18 RAB1A RAB1B RAB21 RAB27B RAB2A RAB2B RAB35 RAB3A RAB3B RAB3C RAB3D RAB4B RAB5A RAB5B RAB5C RAB6A RAB6B RAB7A RAB8A RAB8B RABGGTA RABL6 RAC1 RACK1 RAD23A RAD23B RALA RALB RAN RANBP1 RAP1A RAP1B RAP1GAP RAP1GDS1 RAP2A RAP2B RASAL1 RBMX RBP1 RCN2 RDH11 RDX REEP2 REEP5 RETREG2 RGS7 RHOA RHOB RHOG RHOT1 RIDA RMDN3 RNH1 ROCK2 RPH3A RPL10A RPL11 RPL12 RPL13 RPL15 RPL17 RPL18 RPL23A RPL24 RPL26 RPL27 RPL3 RPL31 RPL35A RPL4 RPL5 RPL6 RPL7 RPL7A RPL8 RPLP0 RPLP2 RPN1 RPN2 RPS10-NUDT3 RPS13 RPS14 RPS16 RPS18 RPS19 RPS25 RPS3 RPS4X RPS7 RPSA RTCB RTN1 RTN3 RTN4 RTRAF RUFY3 S100A1 S100A13 S100B SACM1L SAMM50 SAR1A SARS1 SARS2 SCAI SCAMP1 SCAMP3 SCAMP4 SCAMP5 SCARB2 SCCPDH SCG2 SCN2B SCO1 SCRN1 SDHA SDHB SDR39U1 SEC14L2 SEC22B SELENBP1 SELENOI SEPTIN11 SEPTIN2 SEPTIN3 SEPTIN4 SEPTIN5 SEPTIN6 SEPTIN7 SEPTIN8 SEPTIN9 SERINC1 SERPINA1 SERPINB6 SET SFN SFPQ SFXN1 SFXN3 SFXN5 SGIP1 SGTA SGTB SH3BGRL SH3BGRL2 SH3BGRL3 SH3GL1 SH3GL2 SH3GL3 SH3GLB1 SH3GLB2 SHISA4 SHTN1 SIAE SIRPA SIRPB1 SIRT2 SIRT3 SIRT5 SKP1 SLC12A5 SLC16A2 SLC17A7 SLC1A2 SLC1A3 SLC1A4 SLC25A1 SLC25A11 SLC25A12 SLC25A13 SLC25A22 SLC25A25 SLC25A27 SLC25A3 SLC25A4 SLC25A46 SLC25A5 SLC25A6 SLC2A1 SLC2A13 SLC2A3 SLC30A3 SLC32A1 SLC3A2 SLC41A3 SLC44A2 SLC4A4 SLC6A1 SLC6A17 SLC7A14 SLC7A5 SLC8A1 SLC8A2 SLIRP SMAP1 SNAP25 SNAP91 SNAPIN SNCA SNCB SNCG SNTA1 SNX1 SNX2 SNX6 SOD1 SOD2 SORD SORT1 SPARCL1 SPEN SPR SPTAN1 SPTBN1 SPTBN2 SRI SRM SRP14 SSB SSBP1 ST13 STAM STIP1 STMN1 STMN2 STOM STOML2 STRAP STUM STX12 STX1A STX1B STX7 STXBP1 STXBP5 STXBP5L SUB1 SUCLA2 SUCLG1 SUGT1 SULT4A1 SUMO2 SV2A SV2B SVIP SYN1 SYN2 SYN3 SYNCRIP SYNGR1 SYNGR3 SYNJ1 SYNPR SYP SYT1 SYT12 SYT7 TAGLN2 TAGLN3 TALDO1 TAMM41 TARS1 TBC1D24 TBCA TBCB TCP1 TECR TF TFG THY1 TIGAR TIMM13 TIMM29 TIMM44 TIMM50 TIMM9 TINAGL1 TIPRL TKT TLN2 TMED9 TMEM109 TMEM163 TMEM245 TMEM33 TMEM65 TMOD2 TMPO TMSB10 TMSB4X TMT1A TMX4 TNC TNR TOLLIP TOM1 TOM1L2 TOMM20 TOMM70 TPD52 TPD52L2 TPI1 TPM1 TPM3 TPM4 TPP1 TPP2 TPPP TPPP3 TPRG1L TPT1 TRAP1 TRIM2 TSN TST TTYH1 TUBA1A TUBA1B TUBA1C TUBA4A TUBAL3 TUBB TUBB2A TUBB2B TUBB3 TUBB4A TUBB4B TUBB6 TUFM TWF2 TXN TXNDC17 TXNL1 TXNRD1 UBA1 UBC UBE2D2 UBE2K UBE2L3 UBE2M UBE2N UBE2O UBE2V1 UBE2V2 UBQLN2 UCHL1 UGP2 UQCR10 UQCRB UQCRC1 UQCRC2 UQCRFS1 UQCRQ USO1 USP14 USP5 VAMP1 VAMP2 VAPA VAPB VARS1 VAT1 VAT1L VBP1 VCAN VCL VCP VDAC1 VDAC2 VDAC3 VGF VIM VKORC1L1 VPS13C VPS26A VPS26B VPS29 VPS35 VPS45 VSNL1 VTA1 VWF WARS1 WASF1 WASF3 WASL WBP2 WDR1 WDR47 WDR7 XPNPEP1 XPO1 XPO7 XRCC5 XRCC6 YARS1 YKT6 YWHAB YWHAE YWHAG YWHAH YWHAQ YWHAZ

Column: pyaf012_suppl_supplementary_table_s4.xlsx-Sheet1-Gene_Name
Genes (567): AARS1 ABAT ACAN ACO2 ACOT7 ACSL6 ACTA1 ACTG1 ACTN1 ACTN2 ACTN4 ACTR1A ACTR2 ACTR3 ACTR3B ADAM10 ADD1 ADD3 AHCY AK1 ALCAM ALDH1L1 ALDH2 ALDH6A1 ALDH7A1 ALDH9A1 ALDOA ALDOC AMPH ANK2 ANXA1 ANXA11 ANXA2 ANXA3 ANXA4 ANXA5 ANXA6 ANXA7 AP2A1 AP2A2 AP2B1 AP2M1 AP3B2 APMAP APOA1 APOD APOE ARF1 ARF4 ARHGAP1 ARHGDIA ARL6IP5 ARPC1B ARPC2 ARPC3 ARPC4 ARPC5 ARPC5L ATL1 ATP1A1 ATP1A2 ATP1A3 ATP1B1 ATP1B2 ATP1B3 ATP2A2 ATP2B1 ATP2B2 ATP2B3 ATP2B4 ATP5F1A ATP5F1B ATP6AP1 ATP6V0A1 ATP6V0D1 ATP6V1A ATP6V1B2 ATP6V1C1 ATP6V1D ATP6V1E1 ATP6V1F ATP6V1G2 ATP6V1H ATP8A1 BAIAP2 BASP1 BCAN BCAP31 BSG BTBD17 C3 C4A CA1 CA2 CA4 CACNA2D1 CADM2 CADM3 CADM4 CADPS CALM3 CAMK2A CAMKV CAND1 CANX CAP2 CAPZA1 CAPZA2 CAPZB CBR1 CCT2 CCT3 CCT4 CCT6A CCT7 CCT8 CD47 CD81 CD9 CDC42 CDC50A CDH13 CEND1 CFL1 CFL2 CKB CKMT1A CLTA CLTB CLTC CLU CNDP2 CNP CNRIP1 CNTN1 CNTNAP1 COL4A2 COL6A1 COL6A2 COL6A3 CORO2B CPE CPNE3 CPNE4 CPNE5 CPNE6 CRMP1 CRYAB CRYM CS CTNNA2 CTSD CYB5R1 CYB5R3 CYCS CYFIP2 DBN1 DCTN4 DDAH1 DHRS7 DLAT DLD DMXL2 DNAJC5 DNAJC6 DNM1 DNM1L DPP10 DPP6 DPYSL2 DPYSL3 DPYSL5 DYNC1H1 DYNC1I1 EEA1 EEF1A1 EEF1B2 EEF1G EEF2 EHD3 EIF4A2 ENDOD1 ENO1 ENO2 ENPP6 EPB41L1 EPB41L3 EPHX1 EZR FARSB FBXO2 FLOT1 FLOT2 FMNL2 FSCN1 FTH1 FTL FXYD6 GABBR2 GAP43 GAPDH GDA GDAP1 GDI1 GDI2 GFAP GLIPR2 GLUD1 GLUL GNA11 GNA13 GNAI1 GNAI2 GNAO1 GNAQ GNAS GNAZ GNB1 GNB2 GNG12 GNG2 GNG5 GNG7 GNL1 GOT1 GOT2 GPI GPM6A GPM6B GRHPR GRM3 GSDME GSTM2 GSTO1 GSTP1 H1-0 H2AC7 H2BC15 H4C1 HACD3 HADHA HADHB HAGH HAPLN1 HAPLN2 HAPLN4 HBA1 HBB HEPACAM HINT3 HK1 HLA-B HPCAL1 HPRT1 HRAS HSD17B12 HSP90AA1 HSP90AB1 HSP90B1 HSPA12A HSPA1B HSPA2 HSPA4 HSPA5 HSPA8 HSPA9 HSPB1 HSPD1 HSPG2 HSPH1 IDH2 IGSF21 IGSF8 IMPA1 INA INPP5A IPO5 IPO7 ITGB1 KCTD12 KCTD16 KPNB1 L1CAM LAMA2 LAMA5 LAMB2 LAMC1 LANCL1 LANCL2 LDHA LDHB LGALS1 LGALS3BP LSAMP MAL2 MAOA MAOB MAP1A MAP1B MAP2K1 MAPK1 MAPT MARCKS MARCKSL1 MBLAC2 MBP MCAM MDH1 MDH2 MOG MSN MVP MYH10 MYH14 MYH9 MYL12A MYL6 MYO18A MYO1C MYO5A MYO6 NAP1L1 NAP1L4 NAPA NAPB NAPG NCAM1 NCAM2 NCAN NCDN NCEH1 NCS1 NDRG2 NDRG4 NEFL NEFM NEGR1 NFASC NHERF1 NHERF2 NID1 NID2 NME1-NME2 NPEPPS NPTN NPTX1 NRCAM NSF NT5E NTM NUCLEOLIN OMG OPA1 OPCML P2RY12 P4HB PABPC1 PACS1 PACSIN1 PARK7 PBXIP1 PCYOX1 PDCD6 PDCD6IP PDE2A PDHB PDIA3 PEBP1 PFKM PFKP PFN1 PGAM1 PGD PGK1 PGM1 PGM2L1 PGRMC1 PHGDH PIP4K2A PKM PLCB1 PLD3 PLEC PLP1 PLPP3 POTEE PPIA PPIB PPP2R1A PPP2R5D PPP3CA PPT1 PRDX1 PRDX2 PRDX5 PRDX6 PRNP PRPS1 PRXL2A PSAP PSAT1 PSMA6 PSMA7 PSMD2 PTGDS PTPA PTPRZ1 PURA PYGB QDPR RAB10 RAB11B RAB14 RAB18 RAB1A RAB1B RAB27B RAB2A RAB35 RAB3A RAB5B RAB5C RAB6B RAB7A RAC1 RALA RAN RAP1A RAP1GDS1 RAP2B RASAL1 RDH11 REEP5 RHOB RHOG RPL10A RPL11 RPL12 RPL13 RPL15 RPL17 RPL18 RPL23A RPL24 RPL26 RPL27 RPL3 RPL31 RPL35A RPL4 RPL5 RPL6 RPL7 RPL7A RPL8 RPLP0 RPLP2 RPS3 RTN1 RTN3 RTN4 RUFY3 SACM1L SCAMP1 SCAMP5 SCCPDH SCRN1 SELENBP1 SEPTIN11 SEPTIN2 SEPTIN3 SEPTIN5 SEPTIN7 SEPTIN8 SEPTIN9 SET SH3GLB2 SIRPA SIRT2 SKP1 SLC17A7 SLC1A2 SLC1A3 SLC1A4 SLC25A4 SLC25A5 SLC2A1 SLC2A3 SLC30A3 SLC32A1 SLC3A2 SLC44A2 SLC4A4 SLC6A1 SLC6A17 SLC8A2 SNAP25 SNAP91 SOD1 SORT1 SPARCL1 SPTAN1 SPTBN1 SPTBN2 SRI STOM STX1A STX1B STXBP1 SV2A SV2B SYN1 SYN2 SYNGR1 SYNGR3 SYNJ1 SYNPR SYP SYT1 SYT12 SYT7 TAGLN3 TALDO1 TCP1 TF THY1 TINAGL1 TKT TNC TNR TPD52 TPI1 TPM3 TPP2 TPPP TTYH1 TUBA1C TUBA4A TUBB TUBB2A TUBB3 TUBB4A TUBB4B UBA1 UBC UBE2N UCHL1 UGP2 VAMP1 VAMP2 VAPA VAT1 VCAN VCP VDAC1 VIM VPS35 VSNL1 VWF WDR1 XRCC6 YWHAB YWHAE YWHAG YWHAH YWHAQ YWHAZ

Column: pyaf012_suppl_supplementary_table_s5.xlsx-Sheet1-Gene_Name
Genes (1453): A2M AAK1 AARS1 AASDHPPT ABAT ABHD10 ABHD16A ABI1 ABI2 ABI3 ACAA1 ACAA2 ACAD8 ACAD9 ACADM ACADSB ACADVL ACAT1 ACAT2 ACBD7 ACLY ACO1 ACO2 ACOT13 ACOT2 ACOT7 ACOT9 ACP1 ACSL6 ACSS1 ACTA1 ACTB ACTN1 ACTN4 ACTR1A ACTR1B ACTR2 ACTR3 ACTR3B ACYP1 ACYP2 ADAM22 ADAM23 ADD1 ADD2 ADD3 ADH5 ADRM1 ADSS2 AFG3L2 AGAP3 AGK AGL AGT AHCY AHCYL1 AHCYL2 AHSA1 AIFM1 AK1 AK3 AK4 AKAP12 AKR1A1 AKR1B1 AKR1C3 AKR7A2 ALAD ALCAM ALDH1A1 ALDH1B1 ALDH1L1 ALDH2 ALDH3A2 ALDH4A1 ALDH5A1 ALDH6A1 ALDH7A1 ALDH9A1 ALDOA ALDOC AMPH ANK2 ANP32A ANXA1 ANXA11 ANXA2 ANXA5 ANXA6 ANXA7 AP1B1 AP1G1 AP1M1 AP1S1 AP2A1 AP2A2 AP2B1 AP2M1 AP2S1 AP3B2 AP3D1 AP3M2 AP3S1 APEH APEX1 APMAP APOA1 APOD APOE APOO APOOL APP APPL1 APRT AQP4 ARF1 ARF4 ARF5 ARFGAP1 ARHGAP1 ARHGDIA ARHGEF7 ARL3 ARL6IP5 ARL8A ARL8B ARMC1 ARPC1A ARPC2 ARPC3 ARPC4-TTLL3 ARPC5 ARPC5L ARRB1 ASAH1 ASPH ASRGL1 ATAD3A ATCAY ATG4D ATG7 ATIC ATL1 ATP1A1 ATP1A2 ATP1A3 ATP1B1 ATP1B2 ATP1B3 ATP2A2 ATP2B1 ATP2B2 ATP2B3 ATP2B4 ATP5F1A ATP5F1B ATP5F1C ATP5F1D ATP5IF1 ATP5ME ATP5MF-PTCD1 ATP5MG ATP5MK ATP5PB ATP5PD ATP5PF ATP5PO ATP6AP1 ATP6AP2 ATP6V0A1 ATP6V0C ATP6V0D1 ATP6V0D2 ATP6V1A ATP6V1B2 ATP6V1C1 ATP6V1D ATP6V1E1 ATP6V1F ATP6V1G2 ATP6V1H ATP8A1 AUH B4GAT1 BAIAP2 BASP1 BCAN BCAP31 BCAS1 BCL2L13 BDH1 BDH2 BIN1 BLMH BLVRA BLVRB BPNT1 BRI3BP BSG BSN C11orf68 C1QBP C2CD2L C3 C6orf136 CA1 CA2 CAB39 CAB39L CACNA2D1 CACYBP CADM1 CADM2 CADM3 CADM4 CADPS CALB1 CALB2 CALM3 CALR CAMK2A CAMK2B CAMK2G CAMKV CAND1 CANX CAP1 CAP2 CAPG CAPN1 CAPN2 CAPN5 CAPNS1 CAPZA1 CAPZA2 CAPZB CARMIL2 CARS1 CAT CBR1 CBR3 CCDC6 CCNY CCT2 CCT3 CCT4 CCT5 CCT6A CCT7 CCT8 CD200 CD47 CD81 CD9 CD99L2 CDC37 CDC42 CDC50A CDH13 CDH2 CDK5 CDS2 CEND1 CFL1 CFL2 CHCHD3 CHL1 CHMP4B CHMP5 CHMP6 CHRM1 CISD1 CKAP5 CKB CKMT1A CLASP2 CLDN11 CLIC4 CLSTN1 CLTA CLTB CLTC CLU CMAS CMBL CMPK1 CNDP2 CNN3 CNP CNRIP1 CNTN1 CNTNAP1 CNTNAP2 COA6 COMT COPS2 COPS3 COPS4 COPS5 COPS6 COPS7A COPS8 COPZ1 COQ9 CORO1A CORO1B CORO1C COTL1 COX4I1 COX5A COX5B COX6B1 COX6C COX7A2 COX7A2L COXFA4 CPE CPLX2 CPNE1 CPNE3 CPNE4 CPNE5 CPNE6 CPNE7 CRAT CRIP2 CRK CRKL CRMP1 CRYAB CRYL1 CRYM CRYZ CS CSE1L CSNK2A1 CSRP1 CST3 CSTB CTBP1 CTNNA2 CTNNB1 CTSD CTTN CUL2 CUL3 CUL4B CUL5 CUTA CXADR CYB5B CYB5R1 CYB5R3 CYC1 CYCS CYFIP2 CYRIA CYRIB CZIB DARS1 DBI DBN1 DBNL DBT DCLK1 DCLK2 DCTN1 DCTN2 DCTN3 DCTN4 DCUN1D1 DCXR DDAH1 DDAH2 DDB1 DDOST DDT DDX1 DDX17 DDX39B DDX6 DECR1 DENR DGLUCY DHRS7 DIABLO DIRAS2 DLAT DLD DLG1 DLG2 DLG3 DLG4 DLST DMTN DNAJA2 DNAJB2 DNAJC11 DNAJC5 DNAJC6 DNM1 DNM1L DNM2 DNM3 DPP10 DPP3 DPP6 DPPA5 DPYSL2 DPYSL3 DPYSL4 DPYSL5 DSTN DTD1 DUSP3 DUT DYNC1H1 DYNC1I1 DYNC1LI2 DYNLL2 DYNLRB1 ECH1 ECHDC1 ECHS1 ECI1 EEA1 EEF1A1 EEF1A2 EEF1B2 EEF1D EEF1G EEF2 EFHD2 EHD3 EIF2S1 EIF2S2 EIF2S3 EIF3A EIF3I EIF3J EIF4A2 EIF4B EIF4G2 EIF4H EIF5 EIF5A ELOB ENDOD1 ENO1 ENO2 ENOPH1 EPB41L1 EPB41L2 EPB41L3 EPDR1 EPHA4 EPHX1 EPN1 EPRS1 EPS15L1 ERLIN2 ERO1A ERP29 ERP44 ESD ESYT1 ETFA ETFB ETFDH ETHE1 EXOG EZR F3 FAAH FABP3 FABP5 FABP7 FAH FAHD1 FAHD2A FAM162A FAM241B FARSA FARSB FASN FBXO2 FDPS FDXR FECH FERMT2 FGF1 FGF12 FGG FH FHL1 FIS1 FKBP1A FKBP2 FKBP3 FKBP4 FLOT1 FLOT2 FN3K FN3KRP FSCN1 FTH1 FTL FTO FXYD1 FXYD6 FXYD7 FYN G6PD GABARAPL2 GABBR2 GAD2 GANAB GAP43 GAPDH GARS1 GAS7 GATD3 GDA GDAP1 GDAP1L1 GDI1 GDI2 GET3 GFAP GGCT GGT5 GGT7 GJA1 GLO1 GLOD4 GLP2R GLRX GLS GLTP GLUD1 GLUL GMFB GMPPB GNA11 GNA13 GNAI1 GNAI2 GNAO1 GNAQ GNAS GNAZ GNB1 GNB2 GNB5 GNG12 GNG2 GNG3 GNG4 GNG7 GNPDA1 GNPDA2 GOT1 GOT2 GPD1 GPD1L GPD2 GPHN GPI GPM6A GPM6B GPRIN1 GPS1 GPX1 GPX4 GRB2 GRHPR GRIA2 GSK3A GSK3B GSR GSS GSTK1 GSTM1 GSTM2 GSTM3 GSTM5 GSTO1 GSTP1 GSTT2B GUCY1B1 GYG1 HACD3 HADH HADHA HADHB HAGH HAPLN1 HAPLN2 HAPLN4 HARS1 HBB HBD HDGFL3 HDHD2 HEBP1 HEBP2 HEPACAM HGS HIBADH HIBCH HINT1 HINT2 HINT3 HK1 HLA-C HMGB1 HMOX2 HNRNPA1 HNRNPA2B1 HNRNPA3 HNRNPD HNRNPK HNRNPR HOMER1 HP HPCA HPCAL1 HPCAL4 HPRT1 HRAS HSD17B10 HSD17B12 HSD17B4 HSDL1 HSDL2 HSP90AA1 HSP90AB1 HSP90B1 HSPA12A HSPA12B HSPA1B HSPA2 HSPA4 HSPA4L HSPA5 HSPA6 HSPA8 HSPA9 HSPB1 HSPD1 HSPE1 HSPH1 HTRA2 HYOU1 IAH1 ICAM5 IDH1 IDH2 IDH3A IDH3B IDH3G IDI1 IGSF21 IGSF8 ILF2 IMMT IMPA1 INA INPP1 INPP4A IPO5 IPO7 IRGQ ISOC1 ISOC2 ITGB1 IVD JAM2 KATNAL2 KBTBD11 KCNA2 KCNAB2 KCND2 KCTD12 KCTD16 KHDRBS1 KHSRP KIAA0513 KIF2A KIF5C KLC1 KPNA3 KPNB1 KRAS KTN1 KYAT3 L1CAM LAMP1 LAMP2 LANCL1 LANCL2 LAP3 LASP1 LDHA LDHB LETM1 LGALS1 LGALS3 LGALSL LGI1 LHPP LIN7C LINGO1 LONP1 LRPPRC LRRC47 LRRC59 LSAMP LTA4H LZTFL1 MAG MAL2 MAOA MAOB MAP1A MAP1B MAP1LC3A MAP1LC3B MAP2 MAP2K1 MAP2K4 MAP4 MAP6 MAPK1 MAPK3 MAPRE1 MAPRE2 MAPRE3 MAPT MARCKS MARCKSL1 MAT2A MAT2B MBLAC2 MBOAT7 MBP MCAM MDH1 MDH2 ME1 ME2 ME3 MECR MGLL MGST3 MICOS13 MIF MLEC MOG MPC2 MPI MPST MPV17 MRAS MSN MT-ATP6 MT-CO2 MT-ND2 MT-ND5 MTCH2 MTCL3 MTHFD1 MTPN MTX1 MTX2 MYADM MYDGF MYL6 MYO5A NACA NADK2 NAGK NANS NAP1L1 NAP1L4 NAPA NAPB NAPG NARS1 NAXD NAXE NCAM1 NCAM2 NCAN NCDN NCEH1 NCKAP1 NCOA7 NDEL1 NDRG1 NDRG2 NDRG3 NDRG4 NDUFA10 NDUFA11 NDUFA12 NDUFA13 NDUFA2 NDUFA5 NDUFA6 NDUFA7 NDUFA8 NDUFA9 NDUFAF4 NDUFB1 NDUFB10 NDUFB11 NDUFB3 NDUFB4 NDUFB5 NDUFB6 NDUFB8 NDUFB9 NDUFC2 NDUFS1 NDUFS2 NDUFS3 NDUFS4 NDUFS5 NDUFS6 NDUFS7 NDUFS8 NDUFV1 NDUFV2 NDUFV3 NECAB1 NECAB2 NECAP1 NECTIN1 NEDD8 NEFM NEGR1 NFASC NFS1 NHERF1 NIF3L1 NIPSNAP1 NIPSNAP2 NIPSNAP3A NIPSNAP3B NIT1 NIT2 NME1 NME1-NME2 NMT1 NNT NOL3 NPEPPS NPTN NPTX1 NPTXR NQO2 NRAS NRCAM NRXN1 NSF NSFL1C NT5DC3 NTM NUCB1 NUCKS1 NUCLEOLIN NUDC NUDT14 NUDT3 NUTF2 OAT OCIAD1 OGA OGDH OGDHL OLA1 OMG OPA1 OPCML OSBPL1A OTUB1 OXCT1 OXR1 P4HB PA2G4 PABPC1 PACSIN1 PACSIN2 PADI2 PAFAH1B1 PAFAH1B2 PAFAH1B3 PAICS PAK1 PAK2 PAK3 PALM PAM16 PARK7 PCBP1 PCBP2 PCCA PCCB PCDH1 PCMT1 PCSK1N PCYOX1 PCYT2 PDAP1 PDCD6 PDCD6IP PDE1A PDE2A PDHA1 PDHB PDHX PDIA3 PDIA4 PDIA6 PDK2 PDK3 PDXK PDXP PEA15 PEBP1 PEF1 PEPD PFDN1 PFDN2 PFDN4 PFDN5 PFKL PFKM PFKP PFN1 PFN2 PGAM1 PGD PGK1 PGLS PGM1 PGM2 PGM2L1 PGM3 PGP PGRMC1 PGRMC2 PHB1 PHB2 PHF24 PHGDH PHPT1 PHYHIP PHYHIPL PICALM PIN1 PIP4K2A PIP4K2B PITHD1 PITPNA PITPNB PITRM1 PKM PLCB1 PLCD1 PLCXD3 PLD3 PLEC PLLP PLP1 PLPP3 PLS3 PLXNA1 PLXNA4 PMP2 PMPCA PMPCB PNPO PPA1 PPA2 PPIA PPIB PPM1A PPM1B PPM1F PPM1H PPME1 PPP1CA PPP1CB PPP1CC PPP1R7 PPP2CB PPP2R1A PPP2R2A PPP2R5D PPP2R5E PPP3CA PPP3CB PPP3R1 PPP5C PPT1 PRAF2 PRDX1 PRDX2 PRDX3 PRDX5 PRDX6 PREP PREPL PRKACA PRKACB PRKACG PRKAR2A PRKAR2B PRKCA PRKCG PRKCSH PRNP PRPS1 PRPSAP1 PRPSAP2 PRRT1 PRRT2 PRRT3 PRXL2A PSAP PSAT1 PSD3 PSIP1 PSMA1 PSMA2 PSMA3 PSMA4 PSMA5 PSMA6 PSMA7 PSMB1 PSMB2 PSMB3 PSMB4 PSMB5 PSMB6 PSMC1 PSMC2 PSMC3 PSMC5 PSMC6 PSMD1 PSMD12 PSMD2 PSMD3 PSMD6 PSME1 PSMF1 PSPC1 PTGDS PTGES2 PTGR1 PTGR2 PTMA PTPA PTPN11 PTPRA PTPRD PTPRS PTPRZ1 PURA PYGB PYGM QDPR RAB10 RAB11B RAB12 RAB14 RAB18 RAB1A RAB1B RAB21 RAB27B RAB2A RAB2B RAB35 RAB3A RAB3B RAB3C RAB3D RAB4B RAB5A RAB5B RAB5C RAB6A RAB6B RAB7A RAB8A RAB8B RABGGTA RABL6 RAC1 RACK1 RAD23A RAD23B RALA RALB RAN RANBP1 RAP1B RAP1GAP RAP1GDS1 RAP2A RAP2B RASAL1 RBMX RBP1 RCN2 RDH11 RDX REEP2 REEP5 RETREG2 RGS7 RHOA RHOB RHOT1 RIDA RMDN3 RNH1 ROCK2 RPH3A RPL23A RPLP2 RPN1 RPN2 RPS10-NUDT3 RPS13 RPS14 RPS16 RPS18 RPS19 RPS25 RPS3 RPS4X RPS7 RPSA RTCB RTN1 RTN3 RTN4 RTRAF RUFY3 S100A1 S100A13 S100B SAMM50 SAR1A SARS1 SARS2 SCAI SCAMP1 SCAMP3 SCAMP4 SCAMP5 SCARB2 SCCPDH SCG2 SCN2B SCO1 SCRN1 SDHA SDHB SDR39U1 SEC14L2 SEC22B SELENBP1 SELENOI SEPTIN11 SEPTIN2 SEPTIN3 SEPTIN4 SEPTIN5 SEPTIN6 SEPTIN7 SEPTIN8 SEPTIN9 SERINC1 SERPINA1 SERPINB6 SET SFN SFPQ SFXN1 SFXN3 SFXN5 SGIP1 SGTA SGTB SH3BGRL SH3BGRL2 SH3BGRL3 SH3GL1 SH3GL2 SH3GL3 SH3GLB1 SH3GLB2 SHISA4 SHTN1 SIAE SIRPA SIRPB1 SIRT2 SIRT3 SIRT5 SKP1 SLC12A5 SLC16A2 SLC17A7 SLC1A2 SLC1A3 SLC1A4 SLC25A1 SLC25A11 SLC25A12 SLC25A13 SLC25A22 SLC25A25 SLC25A27 SLC25A3 SLC25A4 SLC25A46 SLC25A5 SLC25A6 SLC2A1 SLC2A13 SLC2A3 SLC30A3 SLC32A1 SLC3A2 SLC41A3 SLC44A2 SLC4A4 SLC6A1 SLC6A17 SLC7A14 SLC7A5 SLC8A1 SLC8A2 SLIRP SMAP1 SNAP25 SNAP91 SNAPIN SNCA SNCB SNCG SNTA1 SNX1 SNX2 SNX6 SOD1 SOD2 SORD SORT1 SPEN SPR SPTAN1 SPTBN1 SPTBN2 SRI SRM SRP14 SSB SSBP1 ST13 STAM STIP1 STMN1 STMN2 STOML2 STRAP STUM STX12 STX1A STX1B STX7 STXBP1 STXBP5 STXBP5L SUB1 SUCLA2 SUCLG1 SUGT1 SULT4A1 SUMO2 SV2A SV2B SVIP SYN1 SYN2 SYN3 SYNCRIP SYNGR1 SYNGR3 SYNJ1 SYNPR SYP SYT1 SYT7 TAGLN2 TAGLN3 TALDO1 TAMM41 TARS1 TBC1D24 TBCA TBCB TCP1 TECR TF TFG THY1 TIGAR TIMM13 TIMM29 TIMM44 TIMM50 TIMM9 TIPRL TKT TLN2 TMED9 TMEM109 TMEM163 TMEM245 TMEM33 TMEM65 TMOD2 TMPO TMSB10 TMSB4X TMT1A TMX4 TNR TOLLIP TOM1 TOM1L2 TOMM20 TOMM70 TPD52 TPD52L2 TPI1 TPM1 TPM3 TPM4 TPP1 TPPP TPPP3 TPRG1L TPT1 TRAP1 TRIM2 TSN TST TTYH1 TUBA1A TUBA1B TUBA4A TUBAL3 TUBB TUBB2A TUBB2B TUBB3 TUBB4A TUBB4B TUBB6 TUFM TWF2 TXN TXNDC17 TXNL1 TXNRD1 UBA1 UBC UBE2D2 UBE2K UBE2L3 UBE2M UBE2N UBE2O UBE2V1 UBE2V2 UBQLN2 UCHL1 UGP2 UQCR10 UQCRB UQCRC1 UQCRC2 UQCRFS1 UQCRQ USO1 USP14 USP5 VAMP1 VAMP2 VAPA VAPB VARS1 VAT1 VAT1L VBP1 VCAN VCL VCP VDAC1 VDAC2 VDAC3 VGF VIM VKORC1L1 VPS13C VPS26A VPS26B VPS29 VPS35 VPS45 VSNL1 VTA1 WARS1 WASF1 WASF3 WASL WBP2 WDR1 WDR47 WDR7 XPNPEP1 XPO1 XPO7 XRCC5 XRCC6 YARS1 YKT6 YWHAB YWHAE YWHAG YWHAH YWHAQ YWHAZ

Column: pyaf012_suppl_supplementary_table_s7.xlsx-Sheet1-your_genelist_input; pyaf012_suppl_supplementary_table_s7.xlsx-Sheet1-gene_hgnc_id; pyaf012_suppl_supplementary_table_s7.xlsx-Sheet1-gene_symbol
Genes (34): ARF1 ARPC5L ATP6V1F ATP6V1G2 ATP8A1 BCAN CAMKV CAP2 CLU CNTN1 CPNE6 DPYSL3 FXYD6 HAPLN1 MARCKS NAPA NAPG NCAM1 NCAN PACSIN1 RAB35 RHOB RPL12 SH3GLB2 SKP1 SLC6A17 SPTBN2 SYN2 SYNJ1 SYNPR TNC TUBB VAMP1 VCP
